Gene lists read by software from the paper's tables and supplementary files (Rummagene). Names were converted to human gene symbols, whatever the organism studied; row order is not kept.

Genes (10): CTSL, DGAT2, IDH1, KCMF1, MAP3K20, PTPN4, RORA, SERPINH1, SNRPD2, VCL
Column: v1.xml-Table_3-Gene_Name

Paper: PMC13595703
